Paper: PMC12064536
Gene lists read by software from the paper's tables and supplementary files (Rummagene). Names were converted to human gene symbols, whatever the organism studied; row order is not kept.

Column: 18_2025_5725_MOESM1_ESM.xlsx-Suppl_Table_S3-Unnamed_1
Genes (19): AR, ARID1A, BRD3, CRY1, EED, ERG, ESR1, FLI1, FOXA1, HIRA, HNF4G, HOXB13, NR3C1, PIAS1, RNF2, SRC, SUMO2, ZEB1, ZEB2

Column: 18_2025_5725_MOESM1_ESM.xlsx-Suppl_Table_S8-Unnamed_2
Genes (7): AR, CDH1, CDH2, NOTCH1, NR3C1, ZEB1, ZEB2
